Paper: PMC11806588
Gene lists read by software from the paper's tables and supplementary files (Rummagene). Names were converted to human gene symbols, whatever the organism studied; row order is not kept.

Column: 40101_2025_384_MOESM3_ESM.xlsx-Sheet1-Unnamed_10
Genes (5): OCA2, IRF4, MC1R, BNC2, SLC45A2

Column: 40101_2025_384_MOESM3_ESM.xlsx-Sheet1-Unnamed_11
Genes (9): KRT5, OCA2, TCF25, TYR, MITF, SPIRE2, SLC45A2, FANCA, SPATA33

Column: 40101_2025_384_MOESM3_ESM.xlsx-Sheet1-Unnamed_12
Genes (10): SLC24A5, OCA2, CHMP1A, BMP6, DRC4, HERC2, MITF, SPIRE2, SLC45A2, TYR

Column: 40101_2025_384_MOESM3_ESM.xlsx-Sheet1-Unnamed_13
Genes (13): MITF, CDK10, OCA2, TUBB3, HERC2, NCOA6, KCNN3, MFSD12, CHMP1A, KITLG, TYR, DCT, ASIP

Column: 40101_2025_384_MOESM3_ESM.xlsx-Sheet1-Unnamed_14
Genes (15): MYH11, TYR, TGM3, RAB32, SLC24A5, DCT, TERT, SHC4, DBNDD1, NCOA6, OCA2, MYH7B, ASIP, PPARGC1B, MITF

Column: 40101_2025_384_MOESM3_ESM.xlsx-Sheet1-Unnamed_15
Genes (16): DCT, PRDM16, SEMA6D, TBCA, KCNH1, TP63, TYR, SOD2, PPARGC1B, MITF, SLC24A5, VPS9D1, KITLG, NCOA6, MFSD12, ASIP

Column: 40101_2025_384_MOESM3_ESM.xlsx-Sheet1-Unnamed_16
Genes (13): CDK10, INSR, KRT5, TGM3, MITF, PKD2, SPG7, SASH1, RAB32, SLC24A5, PJA2, MFSD12, PPARGC1B

Column: 40101_2025_384_MOESM3_ESM.xlsx-Sheet1-Unnamed_17
Genes (13): DCT, MITF, KITLG, SLC24A5, SPG7, ANKRD11, SOD2, ADGRV1, TP63, SMYD3, SEMA6D, LPP, KCNQ5

Column: 40101_2025_384_MOESM3_ESM.xlsx-Sheet1-Unnamed_18
Genes (13): SMYD3, MYH7B, PKD2, TP63, DCT, RAC1, SLC24A5, KITLG, SESTD1, TERT, ATP8A2, KRT5, SEMA6D

Column: 40101_2025_384_MOESM3_ESM.xlsx-Sheet1-Unnamed_19
Genes (10): TP63, SEMA6D, KITLG, RAB32, RCC2, ANKRD11, PKD2, MYH11, ATP8A1, MACROH2A2

Column: 40101_2025_384_MOESM3_ESM.xlsx-Sheet1-Unnamed_20
Genes (10): DCT, ANKRD11, SOD2, HSPA12A, SLC24A5, TANC2, PKD2, FOXP1, RGS22, ELN

Column: 40101_2025_384_MOESM3_ESM.xlsx-Sheet1-Unnamed_21
Genes (9): DCT, ATP8B4, KITLG, TANC2, TNS3, ANKRD11, TERT, ATP8A2, CELF4

Column: 40101_2025_384_MOESM3_ESM.xlsx-Sheet1-Unnamed_22
Genes (9): FLACC1, ATXN2, KAZN, ATP8A2, TERT, TANC2, XPC, MACROH2A2, PEX3

Column: 40101_2025_384_MOESM3_ESM.xlsx-Sheet1-Unnamed_23
Genes (9): TTC28, ELN, PIGU, DCT, DCC, NRG3, ATP8A2, INSR, CEP152

Column: 40101_2025_384_MOESM3_ESM.xlsx-Sheet1-Unnamed_24
Genes (9): CCBE1, CEP152, FOXP1, MACROH2A2, KDM4C, TERT, CPNE7, DCT, EML6

Column: 40101_2025_384_MOESM3_ESM.xlsx-Sheet1-Unnamed_25
Genes (7): FOXP1, DCC, FARS2, CHMP4B, CELF4, CRYBB2, MACROH2A2

Column: 40101_2025_384_MOESM3_ESM.xlsx-Sheet1-Unnamed_26
Genes (7): DCC, CELF4, RORA, TBCA, EPB41L1, NRG3, FMN2

Column: 40101_2025_384_MOESM3_ESM.xlsx-Sheet1-Unnamed_27
Genes (7): FMN2, TMEM135, PJA2, NOS2, NRG3, NREP, KDM4C

Column: 40101_2025_384_MOESM3_ESM.xlsx-Sheet1-Unnamed_28
Genes (7): ATP11A, FOXP1, CDK5RAP1, ADAM12, TBC1D30, CLPTM1L, KDM4C

Column: 40101_2025_384_MOESM3_ESM.xlsx-Sheet1-Unnamed_29
Genes (7): SLC24A4, CELF4, AHNAK, FOXP1, CCBE1, NREP, LPP

Column: 40101_2025_384_MOESM3_ESM.xlsx-Sheet1-Unnamed_30
Genes (7): TRPS1, CELF4, CRYBB2, ADAM12, KAZN, EPB41L2, UQCC1

Column: 40101_2025_384_MOESM3_ESM.xlsx-Sheet1-Unnamed_31
Genes (7): GFPT2, GLIS1, RORA, DUT, AKAP12, NRG3, CCBE1

Column: 40101_2025_384_MOESM3_ESM.xlsx-Sheet1-Unnamed_32
Genes (7): TRPC4AP, ATP11A, REEP3, KAZN, TMEM135, CRYBB2, VWCE

Column: 40101_2025_384_MOESM3_ESM.xlsx-Sheet1-Unnamed_33
Genes (7): NRG3, RORA, SEC16A, HLA-B, RCC2, NREP, TNS1

Column: 40101_2025_384_MOESM3_ESM.xlsx-Sheet1-Unnamed_34
Genes (7): GRM5, TMEM135, RGS22, CDC42BPA, TP53, ATP11A, ADAM12

Column: 40101_2025_384_MOESM3_ESM.xlsx-Sheet1-Unnamed_35
Genes (7): NREP, CCBE1, TNS3, HLA-B, MMP24, ADAMTS18, DNAH6

Column: 40101_2025_384_MOESM3_ESM.xlsx-Sheet1-Unnamed_36
Genes (7): CRYBB2, FZR1, CALN1, SFI1, ADAM12, GRM5, CDK5RAP1

Column: 40101_2025_384_MOESM3_ESM.xlsx-Sheet1-Unnamed_37
Genes (6): CDH13, RORA, SLC6A17, CCBE1, MMP24, ERGIC1

Column: 40101_2025_384_MOESM3_ESM.xlsx-Sheet1-Unnamed_38
Genes (6): LANCL1, CASP8, CDK5RAP1, TMEM135, CRYBB2, SLC24A4

Column: 40101_2025_384_MOESM3_ESM.xlsx-Sheet1-Unnamed_39
Genes (6): DDB1, EFHC1, TRPS1, CDH13, SPATA2L, RORA

Column: 40101_2025_384_MOESM3_ESM.xlsx-Sheet1-Unnamed_40
Genes (6): TKFC, PADI6, TMEM135, EPB41L3, HLA-B, FOXN3

Column: 40101_2025_384_MOESM3_ESM.xlsx-Sheet1-Unnamed_41
Genes (6): FLACC1, GRM5, ROR2, SLC24A4, DDB1, NCS1

Column: 40101_2025_384_MOESM3_ESM.xlsx-Sheet1-Unnamed_42
Genes (6): HAL, TRIM71, TRPS1, MMP24, RUNX1, HLA-B

Column: 40101_2025_384_MOESM3_ESM.xlsx-Sheet1-Unnamed_43
Genes (6): CPNE1, CDK5RAP1, TTC28, CYP1A1, DACH2, GRM5

Column: 40101_2025_384_MOESM3_ESM.xlsx-Sheet1-Unnamed_44
Genes (6): CDH13, EML6, EPB41L3, MMP24, COL1A2, DUT

Column: 40101_2025_384_MOESM3_ESM.xlsx-Sheet1-Unnamed_45
Genes (6): CDK5RAP1, SEC16A, PHF20, LGR4, PADI6, NCS1

Column: 40101_2025_384_MOESM3_ESM.xlsx-Sheet1-Unnamed_46
Genes (6): SLC24A4, FGF5, TP53, NEDD9, AIFM2, CDH13

Column: 40101_2025_384_MOESM3_ESM.xlsx-Sheet1-Unnamed_47
Genes (6): ADAMTS18, TRPS1, AGXT, PADI6, ZMIZ1, TRIM71

Column: 40101_2025_384_MOESM3_ESM.xlsx-Sheet1-Unnamed_48
Genes (6): VAV3, SLC24A4, DACH2, CTSH, CPNE1, COLEC12

Column: 40101_2025_384_MOESM3_ESM.xlsx-Sheet1-Unnamed_49
Genes (6): STXBP5L, ARHGEF7, TRPS1, TTC39C, EPB41L3, DUT

Column: 40101_2025_384_MOESM3_ESM.xlsx-Sheet1-Unnamed_50
Genes (6): SEC16A, FZR1, AOAH, DACH2, NCLN, NCS1

Column: 40101_2025_384_MOESM3_ESM.xlsx-Sheet1-Unnamed_51
Genes (6): MYEF2, UNCX, NEDD9, TP53, BRAP, EPB41L3

Column: 40101_2025_384_MOESM3_ESM.xlsx-Sheet1-Unnamed_52
Genes (6): HLA-DQA1, TRIM71, GAS6, ADAMTS18, NCS1, NTM

Column: 40101_2025_384_MOESM3_ESM.xlsx-Sheet1-Unnamed_53
Genes (6): NEDD9, SV2B, CPNE1, TNFRSF19, VAV3, SLC6A17

Column: 40101_2025_384_MOESM3_ESM.xlsx-Sheet1-Unnamed_54
Genes (6): DUT, TRIM71, CASP8, ARHGEF7, CHMP4B, BCAR3

Column: 40101_2025_384_MOESM3_ESM.xlsx-Sheet1-Unnamed_55
Genes (6): EFHC1, MYO16, PIEZO1, EIF6, CYB561A3, CPNE1

Column: 40101_2025_384_MOESM3_ESM.xlsx-Sheet1-Unnamed_56
Genes (5): FOXN3, RFLNA, DUT, FZR1, TRPC4AP

Column: 40101_2025_384_MOESM3_ESM.xlsx-Sheet1-Unnamed_57
Genes (6): ROR2, SEC16A, MYEF2, EPB41L1, PIEZO1, KRT6A

Column: 40101_2025_384_MOESM3_ESM.xlsx-Sheet1-Unnamed_58
Genes (6): GOLGA8F, TRPC4AP, RUNX1, SCIN, NTM, TP53

Column: 40101_2025_384_MOESM3_ESM.xlsx-Sheet1-Unnamed_59
Genes (5): CYP1A1, HLA-C, SLC6A17, ADAMTS18, SEC16A

Column: 40101_2025_384_MOESM3_ESM.xlsx-Sheet1-Unnamed_60
Genes (5): VAV3, AHR, TP53, CASP8, PGA5

Column: 40101_2025_384_MOESM3_ESM.xlsx-Sheet1-Unnamed_61
Genes (5): ARHGEF7, ADAMTS18, COL1A2, EFHC1, TICAM1

Column: 40101_2025_384_MOESM3_ESM.xlsx-Sheet1-Unnamed_62
Genes (5): LGR4, VAV3, EIF6, FOXN3, COL24A1

Column: 40101_2025_384_MOESM3_ESM.xlsx-Sheet1-Unnamed_64
Genes (5): NOS2, EIF6, ZMIZ1, RUNX1, MYEF2

Column: 40101_2025_384_MOESM3_ESM.xlsx-Sheet1-Unnamed_65
Genes (5): SPON1, FZR1, NTM, CYP1A1, ARHGAP24

Column: 40101_2025_384_MOESM3_ESM.xlsx-Sheet1-Unnamed_66
Genes (5): NAT2, SLC6A17, AHR, MYEF2, KIDINS220

Column: 40101_2025_384_MOESM3_ESM.xlsx-Sheet1-Unnamed_67
Genes (5): CASP8, NSG1, CTSH, NTM, COL1A2

Column: 40101_2025_384_MOESM3_ESM.xlsx-Sheet1-Unnamed_68
Genes (5): SLC6A17, LGR4, SNX16, EFHC1, UNCX

Column: 40101_2025_384_MOESM3_ESM.xlsx-Sheet1-Unnamed_69
Genes (5): PAQR8, CASP8, FGF5, GAS6, TBC1D30

Column: 40101_2025_384_MOESM3_ESM.xlsx-Sheet1-Unnamed_70
Genes (5): AHNAK, FBXO40, ICOS, ZMIZ1, EFHC1

Column: 40101_2025_384_MOESM3_ESM.xlsx-Sheet1-Unnamed_71
Genes (5): EPB41L2, ARHGAP24, PAQR8, BCAR3, FOXN3

Column: 40101_2025_384_MOESM3_ESM.xlsx-Sheet1-Unnamed_72
Genes (5): KIDINS220, FBXO40, MYO16, ROR2, AKAP12

Column: 40101_2025_384_MOESM3_ESM.xlsx-Sheet1-Unnamed_73
Genes (5): FOXN3, JAZF1, CTSH, RUNX1, RFLNA

Column: 40101_2025_384_MOESM3_ESM.xlsx-Sheet1-Unnamed_74
Genes (5): ROR2, REEP3, SCIN, CYP1A1, TTC39C

Column: 40101_2025_384_MOESM5_ESM.xlsx-Sheet_1-Loci_name
Genes (59): PPARGC1B, PRDM16, MMP24, HERC2, KHDRBS2, DRC4, LPP, IRF4, ZNF385D, SLC45A2, SMYD3, FAR2, SPATA2L, TUBB3, CDC42BPA, DEF8, LOC128462377, SPIRE2, SPG7, SPATA33, MC1R, CLPTM1L, TCF25, MAB21L4, AGXT, ZNF276, FOXP1, MFSD12, DLGAP1, HSPA12A, CREB5, RCC2, TYR, RORA, INSR, PRDM7, BCAR3, CDK10, BNC2, DPEP1, CHMP1A, CPNE7, ROR2, BPIFA3, SPON1, MYO16, UQCC1, FANCA, KCNQ5, ANKRD11, NCOA6, RALY, VPS9D1, TP63, SPTLC1, SV2B, DBNDD1, TANC2, OCA2
